Paper: PMC3188532 (part 2 of 2)
Gene lists read by software from the paper's tables and supplementary files (Rummagene). Names were converted to human gene symbols, whatever the organism studied; row order is not kept.

Column: 1471-2164-12-448-S2.XLS-2270LI-Unnamed_1
Caption: The uniquely mapped reads (8,508,418-10,**2**)  Additional file 2Table S1. Gene expression levels and coverage of transcripts identified in each sample  Click here for file
Genes (2360): A1CF A2M ABAT ABCB1 ABCB4 ABCB7 ABCC1 ABCC2 ABCC9 ABCG2 ABCG5 ABCG8 ABHD16A ABHD2 ABHD4 ABLIM1 ACACA ACADL ACADS ACADSB ACBD3 ACE ACE2 ACKR1 ACLY ACO2 ACOT8 ACOX1 ACRBP ACSL1 ACSL3 ACSL4 ACSL5 ACSS2 ACTA2 ACTB ACTC1 ACTR1A ACTR2 ACTR3 ACVR1 ACVR1B ACVR2B ACY1 ACYP1 ADA2 ADAM10 ADAM17 ADAM2 ADAMTS20 ADAP1 ADAP2 ADD3 ADIPOR1 ADIPOR2 ADM5 ADORA2A ADPRH ADRA2B ADRB1 ADSL ADSS1 ADSS2 AEBP1 AFG2A AFG2B AFP AGA AGK AGL AGPAT1 AGPAT2 AGPAT4 AGPAT5 AHCY AHR AIF1 AIG1 AIMP1 AK5 AKAP10 AKAP13 AKAP3 AKR1A1 AKR1C1 AKR1C8 AKR1E2 AKT1 ALAS1 ALB ALCAM ALDH18A1 ALDH2 ALG2 ALG5 ALOX12 ALPL AMBP AMDHD1 AMH AMHR2 AMPD1 AMZ1 ANAPC10 ANAPC13 ANAPC16 ANGPT1 ANGPT2 ANGPTL1 ANGPTL2 ANGPTL3 ANGPTL6 ANGPTL7 ANKRD22 ANKZF1 ANO6 ANP32B ANP32E ANPEP ANXA1 ANXA13 ANXA7 AOC1 AP3B1 AP3D1 AP3S2 APCS APEH APEX1 APH1A APLP2 APOA1 APOA2 APOA4 APOA5 APOB APOBEC3F APOC2 APOC4 APOE APOL3 APOM APP APPL1 APTX AQP3 AQP7 AQP9 AR ARAF ARF1 ARF4 ARF5 ARG1 ARG2 ARGLU1 ARHGAP30 ARHGAP8 ARHGEF2 ARID1B ARID4A ARL3 ARL6IP4 ARL6IP5 ARMC1 ARNT ARPC1A ARPC1B ARPC2 ARPC3 ARPC4 ARPC5 ARPP19 ARRB2 ART4 ASB6 ASF1B ASIP ASNS ASPA ASS1 ATAD1 ATAD2 ATF4 ATF6B ATG12 ATG16L1 ATG2A ATG2B ATG4B ATG4C ATG5 ATG7 ATG9A ATG9B ATIC ATM ATOX1 ATP1A1 ATP1A2 ATP2A2 ATP2B1 ATP2B4 ATP4A ATP5F1A ATP5F1B ATP5MC2 ATP5ME ATP5MF ATP5MG ATP5PB ATP6V1A ATP6V1C1 ATP6V1D ATP6V1E1 ATP6V1G1 ATP6V1G2 ATP6V1H ATP7A ATP7B ATP8B1 ATP8B4 ATRN ATRX ATXN10 ATXN2 ATXN3 AUH AURKA AVPR2 AXL AZIN1 B2M B3GALNT1 B3GNT5 B4GALT7 BAG3 BAG6 BAK1 BAMBI BAX BAZ1A BCCIP BCKDHA BCL10 BCL2 BCL2L1 BCL2L11 BCO1 BDH1 BECN1 BGLAP BGN BHMT BID BIN3 BIRC5 BLM BLNK BLOC1S3 BMAL1 BMP1 BMP2 BMP4 BMP6 BMPR1A BMPR1B BMPR2 BNIP3L BPI BRCA1 BRD2 BRMS1L BSCL2 BTBD9 BTC BTG1 BTG2 BTG3 BTRC BUB3 BZW1 C10orf88 C12orf43 C1QA C1QB C1QTNF1 C1QTNF6 C1QTNF7 C1R C1S C2 C22orf23 C3 C4A C4BPA C5 C5AR1 C6 C7 C8A CA11 CA2 CA3 CACNA2D1 CACNB4 CACNG1 CALB1 CALCRL CALM1 CALR CALU CAMK1 CAMK2D CAMK2G CAMKK2 CAPN1 CAPN2 CAPN3 CAPN7 CAPZA2 CAPZB CARM1 CASP10 CASP3 CASP8 CASQ2 CAST CAT CAV1 CBLN3 CBY1 CCAR2 CCDC6 CCDC93 CCL2 CCL28 CCL4 CCL5 CCL8 CCN1 CCN2 CCNB1 CCNB2 CCNC CCND3 CCNG1 CCNH CCPG1 CCR1 CCR10 CCR2 CCR5 CCS CCT2 CCT7 CD163 CD164 CD180 CD19 CD1D CD247 CD302 CD34 CD36 CD3E CD3G CD4 CD40LG CD46 CD47 CD55 CD58 CD59 CD69 CD72 CD80 CD81 CD82 CD8A CD8B CDC25B CDC42 CDC42BPB CDC42SE1 CDC45 CDC50A CDCA3 CDH1 CDH11 CDH13 CDH15 CDH5 CDH7 CDK20 CDK4 CDK5 CDK5R1 CDK5RAP1 CDK5RAP2 CDK9 CDKN1A CDKN1B CDKN3 CDS1 CDS2 CDYL CEBPA CEBPB CEND1 CERS6 CES1 CES3 CES5A CETN3 CFB CFDP1 CFL2 CFTR CHCHD1 CHD3 CHD7 CHEK2 CHFR CHKB CHMP4C CHORDC1 CHRM2 CHSY1 CHUK CIAO2A CIB1 CIDEA CIDEC CITED1 CKMT2 CLCN3 CLDN1 CLDN12 CLDN14 CLDN2 CLDN20 CLDN22 CLDN23 CLDN3 CLDN4 CLDN7 CLIC1 CLIC5 CLK1 CLK2 CLK3 CLN3 CLTC CLU CMKLR1 CMKLR2 CNN1 CNOT7 CNPY3 CNTN4 COASY COL1A1 COL4A2 COL5A1 COL5A2 COL5A3 COL6A1 COL6A2 COL6A3 COL8A1 COMMD4 COMT COMTD1 COPB1 COPB2 COPS2 COPS4 COPS5 COPS6 COPS7A COPZ1 COQ10A COQ3 COQ6 CORO1C COX6A1 COX6B1 COX6C COX7A2 COX7C COXFA4 COXFA4L2 CP CPE CPEB2 CPN1 CPNE1 CPNE3 CPSF6 CPT1A CPT1B CRABP1 CRAT CREB1 CREB3 CRHR2 CRK CRLS1 CRP CS CSF3 CSNK2B CSPG4 CSRP2 CST3 CSTB CSTF1 CTH CTHRC1 CTNNB1 CTSB CTSD CTSH CTSK CTSZ CUTA CWF19L2 CXCL10 CXCL11 CXCL12 CXCL16 CXCL2 CXCL9 CXCR2 CXCR6 CYB5A CYBA CYBB CYBRD1 CYCS CYP1A1 CYP1A2 CYP20A1 CYP24A1 CYP26A1 CYP27A1 CYP27B1 CYP2E1 CYP2R1 CYP39A1 CYP4F2 CYP4V2 CYP51A1 CYP7A1 CYP7B1 CYRIB CYSLTR2 CYTH2 CYTH4 DAB1 DAD1 DAP3 DAPL1 DAZAP2 DBF4 DBI DBT DCAF8 DCN DCT DCTN6 DDAH1 DDC DDI2 DDO DDOST DDR1 DDRGK1 DDX20 DDX21 DDX24 DDX39B DDX55 DECR1 DEGS1 DEK DENND10 DENND2D DENND4C DEPTOR DERL1 DESI2 DGAT1 DGAT2 DGCR2 DGKA DHRS4 DHRS7 DHX32 DIABLO DIAPH2 DICER1 DIO1 DIO2 DIO3 DIS3L2 DKC1 DKK3 DLAT DLD DLGAP4 DLK2 DLST DMBT1 DMD DMP1 DNAJA4 DNAJB11 DNAJC14 DNAJC17 DNAJC19 DNAJC3 DNASE1 DNMT1 DNMT3A DNPEP DOCK8 DOK1 DOK2 DOP1A DPF3 DPM1 DPP4 DPPA5 DPYD DPYS DRAM1 DRG1 DSPP DST DSTN DTNBP1 DTWD1 DUOX1 DUOX2 DXO DYNC1H1 DYNLL1 DYNLRB1 DYNLT1 EAPP ECD ECE1 ECH1 ECHS1 ECI2 EDC3 EDN1 EDNRA EDNRB EEF1A1 EFHC1 EFNA1 EFNA4 EFNB2 EGF EGFL8 EGFR EGLN1 EGR1 EGR2 EGR3 EHHADH EHMT2 EIF2AK2 EIF2B1 EIF2B5 EIF3E EIF4A1 EIF4A2 EIF4A3 EIF4E2 EIF4G1 ELAVL1 ELL3 ELOVL1 ELOVL6 ELP6 EMC3 EMC9 EMP1 ENG ENHO ENPEP ENPP1 ENPP2 ENTPD1 ENTPD4 EPAS1 EPCAM EPHA3 EPHA4 EPHB3 EPHX1 EPHX2 EPOR EPRS1 ERCC1 ERCC2 ERGIC3 ERH ERLIN1 ERLIN2 ERO1A ERP29 ERP44 ESR1 ESRRA ETFA ETFB ETS1 EXOSC3 EZR F11R F12 F2 F2R F5 F7 F8 F9 FAAH FABP1 FABP3 FADS1 FADS3 FAM177A1 FAS FASN FASTKD4 FAT1 FBN1 FBN2 FBP1 FBXL4 FBXO21 FBXO32 FBXO40 FBXO7 FBXO9 FBXW2 FBXW4 FCER1G FCGR2B FCGR3B FCGRT FCRLA FDFT1 FDPS FDX1 FECH FFAR4 FGF1 FGF21 FGF7 FGFR1 FGFR2 FH FITM1 FITM2 FKBP4 FKBP7 FLAD1 FLNB FLT1 FLT3LG FLVCR1 FLVCR2 FMR1 FN1 FOLH1 FOLR1 FOLR2 FOS FOXN3 FOXO1 FOXO3 FOXO4 FOXP2 FOXP3 FPGT FRRS1 FTCD FTH1 FTSJ1 FUOM FUT1 FUT2 FUT8 FXYD2 FXYD3 FZD2 FZR1 G3BP1 G6PC1 GABARAP GABARAPL1 GADD45A GADD45G GAL3ST1 GALK2 GALM GALNS GALNT15 GALNT7 GALP GANAB GAPDH GARNL3 GATA2 GATA4 GATM GBA1 GBF1 GBP1 GBP2 GBP4 GC GCOM1 GDF11 GDF15 GDF9 GDI2 GEM GFAP GFPT1 GFUS GGT1 GGT5 GGTA1 GHITM GHR GHSR GIT2 GJA1 GJD3 GK GLIS2 GLO1 GLRX GLS GLT8D1 GLTP GLUD1 GLUL GMPR GNA11 GNAI1 GNAI3 GNAQ GNAS GNE GNG12 GNMT GNPAT GNRHR GON4L GOT1 GOT2 GPANK1 GPAT4 GPCPD1 GPD1 GPHN GPI GPR39 GPR4 GPRC5B GPSM3 GPX1 GPX3 GPX4 GRB2 GRHPR GRK3 GRK7 GRN GSTA1 GSTA2 GSTO1 GSTO2 GSTT1 GTF2B GUCY1A1 GUCY1B1 GUCY2C GYS1 GYS2 GZMA GZMH GZMK H2AZ1 HACD2 HACD3 HACE1 HACL1 HAMP HAS1 HAS3 HAUS1 HAVCR1 HBEGF HCAR1 HCRT HCST HDLBP HEBP2 HELLS HEXA HEXB HEY1 HIF1A HILPDA HMBOX1 HMBS HMG20A HMGA1 HMGB1 HMGB2 HMGCS2 HMOX1 HNF1A HNF1B HNF4A HNRNPA1 HNRNPF HOGA1 HP HPCAL1 HPD HPGD HPRT1 HPS1 HPS3 HPS5 HPS6 HPSE HPX HR HRH4 HS2ST1 HSBP1 HSD11B1 HSD17B12 HSD17B2 HSD17B4 HSD17B7 HSD17B8 HSD3B1 HSDL2 HSP90AA1 HSP90B1 HSPA1A HSPA1L HSPA5 HSPD1 HSPE1 HSPH1 HTR1D HTR2A HTR2B HTR2C HTR7 HTRA3 HTRA4 HUS1 HVCN1 HYAL1 HYAL2 IAPP ICOS ID2 ID4 IDH2 IDH3A IDH3B IFI16 IFI30 IFIH1 IFNA1 IFNAR2 IFNGR1 IFRD1 IFRD2 IGBP1 IGF1 IGF1R IGF2 IGF2R IGFALS IGFBP1 IGFBP2 IGFBP3 IGFBP4 IGFBP5 IGFBP6 IGSF8 IKBKB IKBKG IL10 IL12RB1 IL12RB2 IL13RA1 IL15 IL16 IL18 IL21 IL23A IL2RG IL4R IL5 IL6R IL6ST IL7 IL7R IMPA1 INHBA INHBB INPP4A INPP5F INPP5K INPPL1 INSIG1 INSIG2 INSR IPO5 IQGAP1 IRAK4 IREB2 IRF1 IRF4 IRF6 IRF7 IRF8 IRS1 ISG15 ITGA5 ITGAL ITGAM ITGAV ITGB1 ITGB2 ITGB3 ITGB5 ITGB6 ITIH1 ITIH2 ITIH3 ITM2A ITM2B ITM2C ITPK1 ITPR1 IVD IVNS1ABP IYD JAG1 JAK1 JTB JUP KAT6B KAT7 KCNA5 KCNAB1 KCNAB2 KCNB2 KCND2 KCNE1 KCNE3 KCNIP1 KCNJ8 KCNMA1 KCNMB4 KCNN4 KCNQ1 KCNS3 KCTD20 KDM1A KDM2A KDM4A KDM5A KDM5C KDM6A KDR KHDRBS3 KHNYN KIAA1671 KIF5B KIFC1 KISS1 KIT KITLG KLF1 KLF11 KLF13 KLF15 KLF16 KLF2 KLF3 KLF4 KLF5 KLF6 KLF8 KLF9 KLHDC2 KLHDC3 KLKB1 KLRC1 KLRF1 KLRK1 KMO KNG1 KPNA1 KPNA2 KPNA4 KPNA5 KPNA6 KRT18 KRTCAP2 KYAT3 L2HGDH LAG3 LAMB1 LAMP1 LAMP2 LATS2 LBP LCAT LCLAT1 LCN2 LCORL LCP1 LDHA LDHB LDHC LDLR LDLRAP1 LEAP2 LEF1 LEPR LEPROT LGALS1 LGALS8 LGALS9 LGMN LGR5 LHB LHCGR LHX2 LHX9 LIF LIFR LIMK2 LIN52 LIPA LIPC LIPE LMNA LMO3 LMO4 LNPEP LPAR2 LPCAT1 LPCAT4 LPIN1 LPIN2 LPIN3 LRP10 LRPAP1 LRRC1 LRRC39 LRRIQ3 LRRK2 LSG1 LTA LTA4H LTF LY6G5B LY75 LY86 LY9 LY96 LYPD1 LYPD4 LYSMD2 LYST LYVE1 LYZ LZTFL1 M6PR MACO1 MACROH2A2 MADCAM1 MAGED1 MAGEL2 MAGI3 MAL2 MALT1 MAN1A1 MAN2B2 MANF MAOA MAOB MAP1LC3B MAP2K1 MAP3K1 MAP3K4 MAP3K7 MAPDA MAPK12 MAPK13 MAPK14 MAPK8 MAPK9 MAPKAPK3 MAPKAPK5 MAPRE1 MARCHF5 MARCHF6 MARCHF7 MARCHF8 MASP1 MASP2 MAT2B MATN2 MAVS MBL2 MBOAT4 MBP MCEE MCL1 MCM4 MDFI MDFIC MDGA1 MDH1 MDH2 MDK MDM2 ME1 MEA1 MED20 MEF2A MEF2B MEF2C MEOX2 MEST MET METTL6 METTL8 MFAP1 MFGE8 MFSD6 MGAT2 MGMT MGRN1 MGST3 MIA2 MICAL3 MICOS13 MIOS MIPEP MITF MKI67 MKNK1 MLH1 MLPH MLXIPL MLYCD MMAB MMD MMP14 MMP9 MMS19 MMUT MNAT1 MOB4 MOCS1 MORF4L1 MOSPD1 MOSPD2 MOSPD3 MPC2 MPZL1 MRC1 MRM2 MRPL18 MRPL2 MRPL24 MRPL52 MRPS10 MRPS18A MRPS26 MRPS28 MRPS31 MSH2 MSH5 MSMB MSMO1 MSN MSRB1 MSX1 MT1A MTDH MTERF3 MTHFD1 MTHFR MTOR MTR MTRES1 MTTP MUC12 MUC13 MX1 MX2 MXI1 MYBL2 MYC MYCBP2 MYD88 MYH1 MYH2 MYH6 MYH7 MYL6 MYL9 MYLK MYO18A MYO1E MYO5A MYO6 MYO7A MYOCD MYOZ1 MYRIP N4BP2L1 NABP1 NABP2 NACA NAGA NAGS NAMPT NANS NAT9 NAXE NBN NCALD NCAPH2 NCBP2 NCF1 NCF2 NCK1 NCK2 NCOA1 NCOA2 NCOA3 NCOR1 NCR1 NCSTN NDUFA6 NDUFA8 NDUFB8 NDUFB9 NDUFS2 NECTIN1 NEDD9 NEGR1 NEIL1 NEIL3 NELFE NEMF NEU1 NFATC1 NFKB1 NFKBIA NFYB NHEJ1 NHERF1 NHERF2 NIP7 NIT1 NKAIN3 NLN NLRC3 NLRC5 NMB NME1 NME2 NME4 NNMT NOC3L NOD1 NOD2 NOP58 NOS2 NOS3 NOTCH4 NPC1 NPR2 NPY1R NQO1 NR1D1 NR1H3 NR1I2 NR2F2 NR3C1 NR3C2 NR4A1 NR4A2 NR6A1 NRAP NRAS NREP NRP1 NSDHL NSMCE4A NTF3 NTRK3 NUBPL NUDCD1 NUDT14 NUDT18 NUP43 OAS2 OASL OAT OAZ1 OAZ2 OAZ3 OCLN ODF2 OGFOD2 OGT OLA1 OLR1 OPALIN OPTN ORM1 ORMDL1 OSGEP OTC OVGP1 OXCT1 OXNAD1 OXSR1 P2RX7 P2RY11 P2RY2 P2RY4 P4HA1 PABPC1 PAFAH1B1 PALM PALM2AKAP2 PALMD PALS1 PAN3 PAQR7 PAQR8 PARK7 PARP6 PBK PC PCBD1 PCBP2 PCCB PCDH11X PCDH17 PCIF1 PCK2 PCMT1 PCNA PCOLCE2 PCSK1 PDCD10 PDCD1LG2 PDCD7 PDE3A PDE4A PDE4B PDGFRB PDHA1 PDK1 PDK3 PDK4 PDLIM1 PDSS2 PDXK PDZD11 PDZK1 PEA15 PEAK1 PECAM1 PECR PEDS1 PEG10 PEG3 PEMT PES1 PEX3 PFDN6 PFKFB1 PFKM PGD PGF PGK1 PGLYRP1 PGLYRP2 PGM1 PGRMC1 PGRMC2 PHEX PHF1 PHF20 PHF6 PHGDH PHKG2 PHLDA2 PHYH PHYHD1 PICK1 PIGC PIGK PIGR PIGT PIGU PIK3AP1 PIK3C3 PIK3CG PIK3IP1 PIK3R5 PIK3R6 PIP4K2A PIP4P1 PISD PITPNB PITPNC1 PKIA PKIG PKM PLA1A PLA2G7 PLAC9 PLAT PLAU PLD2 PLEK2 PLEKHA1 PLEKHO1 PLG PLIN1 PLIN2 PLIN3 PLIN5 PLK2 PLK3 PLN PLOD2 PLP1 PLPP2 PLSCR1 PLTP PMAIP1 PMEPA1 PMF1 PMM1 PMVK PNISR PNLIPRP1 PNN PNPLA2 PNPLA4 POFUT1 POLH POLR1C POLR1E POLR2B POLR3D POLR3GL POLR3H PON1 PON2 PON3 POR POSTN POT1 POU2F1 PPARA PPARD PPARGC1B PPIL2 PPOX PPP1CB PPP1R12A PPP1R14A PPP1R14B PPP1R3C PPP2R1A PPP2R1B PPP2R2A PPP2R5A PPP3CA PPP3CB PPP4R3A PPP6C PPP6R2 PPRC1 PPT2 PRDX4 PRDX6 PRELID3B PREP PRF1 PRKAA1 PRKAA2 PRKACA PRKACB PRKAG1 PRKAR2A PRKCA PRKCB PRKCI PRKCZ PRKG1 PRMT2 PRMT5 PRMT6 PRNP PROC PROCR PROS1 PROX1 PRPF19 PRPF3 PRPF39 PRPF40A PRR5 PRRT2 PSAP PSEN2 PSMA4 PSMA6 PSMB10 PSMB3 PSMB4 PSMB6 PSMB7 PSMB8 PSMB9 PSMC1 PSMC5 PSMC6 PSMD1 PSMD14 PSMD4 PSMD5 PSME1 PSME3 PSORS1C2 PSRC1 PTBP1 PTBP3 PTCRA PTEN PTGDS PTGER3 PTGES PTGES2 PTGFR PTGFRN PTGR1 PTGS1 PTGS2 PTH1R PTMA PTPN1 PTPN11 PTPN2 PTPN3 PTPN6 PTPRA PTPRC PUS1 PXMP4 PYGL PYGM PYGO2 PZP QDPR QKI RAB13 RAB14 RAB1B RAB27A RAB28 RAB2A RAB32 RAB33A RAB34 RAB3A RAB5A RAB5C RABGAP1 RABGGTA RACK1 RAD18 RAD51 RAD51AP1 RAD52 RAD54L RAE1 RAI14 RALY RAMP1 RAMP2 RAN RANBP1 RAP2A RARA RASGEF1B RASSF2 RBFA RBL1 RBM18 RBM19 RBM26 RBM34 RBM39 RBM4B RBMX RBP1 RBP4 RCBTB2 RCN2 RCSD1 RDH10 RDX REEP4 RELA REM1 RENBP REPS1 RERG RFC3 RFTN1 RFTN2 RGL2 RGN RGP1 RGS1 RGS16 RGS4 RGS5 RHBG RHOB RHOF RHOG RHOJ RHOT2 RHOV RIGI RIMS1 RING1 RIT1 RNASE6 RNASEL RND3 RNF10 RNF185 RNF31 RNF4 RNF5 ROCK1 ROCK2 ROMO1 RPGR RPIA RPL11 RPL12 RPL22 RPL26L1 RPL27 RPL29 RPL32 RPL35 RPL36AL RPL5 RPL8 RPLP1 RPN2 RPP30 RPS10 RPS12 RPS15 RPS18 RPS20 RPS21 RPS23 RPS24 RPS26 RPS29 RPS3 RPS3A RPS4X RPS6 RPS6KB1 RPUSD3 RSF1 RSRC2 RUNX1T1 RUNX3 RUSC1 RWDD1 RWDD2A RXRA RXRB RXRG S100A12 S100A14 S100A16 S100A8 S100A9 S100G SAG SAMHD1 SAMSN1 SAR1A SAR1B SARAF SARDH SAT2 SAV1 SCAMP1 SCAP SCARB1 SCD SCD5 SCFD1 SCLY SCP2 SCYL3 SDC2 SDC4 SDCBP SDHA SDHB SDHD SDS SEC14L2 SEC14L3 SEC22B SEC24C SEC61A1 SEC62 SECISBP2L SELE SELENBP1 SELENOF SELENOH SELENOK SELENOM SELENON SELENOO SELENOP SELENOS SELENOT SELL SELP SELPLG SEMA6D SEPHS2 SERPINA1 SERPINA6 SERPINA7 SERPINB1 SERPINB7 SERPINB8 SERPINB9 SERPINC1 SERPINE1 SERPINE2 SERPINF1 SERPING1 SERPINH1 SETD5 SETDB1 SF3A1 SF3B1 SF3B4 SFMBT1 SFN SFTPA1 SFTPD SFXN1 SFXN3 SGCA SGCB SGCD SGMS1 SH2D3C SHE SHOC2 SIGLEC1 SIRPA SIRT1 SIRT2 SIRT4 SIRT5 SIRT6 SIRT7 SIT1 SKIC2 SKIC8 SKP2 SLA2 SLAMF6 SLAMF9 SLC10A1 SLC10A7 SLC11A1 SLC11A2 SLC12A4 SLC15A2 SLC16A1 SLC16A3 SLC16A7 SLC18A1 SLC19A1 SLC1A1 SLC1A4 SLC22A4 SLC23A2 SLC25A1 SLC25A19 SLC25A24 SLC25A25 SLC25A3 SLC25A32 SLC26A11 SLC26A6 SLC27A1 SLC27A2 SLC29A1 SLC2A1 SLC2A10 SLC2A11 SLC2A2 SLC2A3 SLC2A4 SLC2A8 SLC30A1 SLC30A2 SLC30A3 SLC30A4 SLC30A5 SLC30A6 SLC30A7 SLC30A9 SLC33A2 SLC34A1 SLC35A3 SLC35B3 SLC35D1 SLC35G1 SLC35H1 SLC38A4 SLC39A1 SLC39A14 SLC39A5 SLC39A7 SLC3A1 SLC3A2 SLC44A4 SLC45A2 SLC4A2 SLC4A4 SLC5A1 SLC5A10 SLC5A11 SLC5A3 SLC5A4 SLC5A9 SLC6A8 SLC7A1 SLC7A2 SLC7A7 SLC7A9 SLC8A1 SLC9A1 SLC9A2 SLC9A5 SLCO1A2 SLIRP SLPI SMAD1 SMAD2 SMAD3 SMAD4 SMAD7 SMAP2 SMARCA1 SMARCA5 SMARCB1 SMN1 SMNDC1 SMOX SMPD4 SMTN SMYD2 SNAI2 SNAPC3 SNCAIP SNRPA1 SNRPC SNRPF SNU13 SNUPN SNX1 SNX14 SNX16 SNX6 SOCS1 SOCS2 SOCS3 SOCS5 SOCS6 SOD2 SON SORBS2 SORD SORT1 SOX18 SOX9 SP1 SPACA1 SPAG1 SPAG5 SPARC SPARCL1 SPAST SPATA17 SPATA20 SPATA22 SPATA24 SPATA2L SPATA3 SPATA4 SPATA6 SPATA7 SPATA9 SPATS2L SPCS1 SPDYA SPEF1 SPEF2 SPIN1 SPOCK2 SPOCK3 SPP1 SPP2 SPTLC2 SQLE SREBF1 SREBF2 SRM SRPK1 SRSF1 SRSF11 SRSF2 SRSF4 SRSF5 SRSF9 SSB SSR1 ST3GAL1 ST3GAL3 ST6GAL1 ST6GALNAC2 ST8SIA4 STAM2 STARD3 STARD4 STAT1 STAT2 STAT3 STAT5A STAT5B STAT6 STC1 STEAP4 STIM1 STIMATE STING1 STK16 STK17B STK26 STS SUCLA2 SUCLG1 SUCLG2 SULF2 SULT1A1 SULT1E1 SULT2A1 SULT4A1 SUMO1 SUMO2 SUSD6 SUV39H2 SUZ12 SYK SYNCRIP SYT6 TAC3 TADA3 TAF11 TAF1B TAF4B TANGO2 TANK TAP1 TAP2 TAS1R3 TBC1D7 TBK1 TBX21 TBXAS1 TCF7L2 TCN2 TCTN1 TDRP TEC TEK TERT TESK1 TEX10 TF TFAM TFB1M TFIP11 TFRC TG TGFA TGFB1 TGFB2 TGFB3 TGFBR3 TGS1 THBD THBS1 THOP1 THRA THY1 TIAL1 TIGD4 TIMM23 TIMP1 TIMP2 TIMP3 TINF2 TJP2 TKT TLDC2 TLN1 TLR1 TLR2 TLR3 TLR5 TLR6 TLR8 TLR9 TMBIM6 TMCO1 TMED3 TMEFF2 TMEM106C TMEM38B TMEM50B TMEM59 TMOD1 TMOD3 TMSB10 TMSB4X TNC TNF TNFAIP6 TNFRSF11B TNFRSF12A TNFRSF1A TNFSF10 TNFSF12 TNFSF13B TNIK TNIP1 TNNC2 TNP2 TNXB TOB1 TOMM20 TOR1A TOR3A TP53 TPD52 TPI1 TPM1 TPM2 TPM3 TPO TPPP TPRKB TPT1 TRA2A TRA2B TRAF6 TRAM1 TRAPPC9 TRDMT1 TREM1 TRIM21 TRIM38 TRIP13 TRMT10B TRMT6 TRPC1 TRPC3 TRPC4 TRPC4AP TRPC6 TRPM3 TRPM7 TRPV4 TRPV6 TRUB2 TSC1 TSC2 TSPAN6 TSR2 TSTD1 TTC14 TTC5 TTL TUBA1A TUBA4A TUBB2A TUFT1 TXN TXNIP TXNL4A TXNRD1 TXNRD2 TYK2 TYROBP TYSND1 TYW3 UBA1 UBB UBE2J1 UBE2L3 UBE2Q1 UBE2V1 UBOX5 UCHL5 UCP2 UCP3 UFC1 UFD1 UGP2 UIMC1 UNC45A UNC5B UPB1 UQCC1 UQCR10 UQCRB UROC1 UROS USF1 USP18 USP30 USP7 USP8 UTS2 VAPB VARS1 VCAM1 VCL VDAC1 VDAC2 VEGFA VGLL3 VIL1 VIPR1 VNN1 VNN2 VPS26B VPS28 VPS33A VPS52 VPS72 VSIG4 VTN VWF WAPL WAS WBP11 WDFY3 WDR45B WDR5 WDTC1 WEE2 WFDC3 WIPI1 WIPI2 WNK1 WNT4 WTAP WWP1 XCL1 XCR1 XIAP XPNPEP1 XPNPEP2 XPO1 XPO7 XRCC6 YIPF3 YIPF5 YWHAB ZAN ZBP1 ZBTB12 ZBTB38 ZC3H14 ZC3HAV1 ZCCHC8 ZFAND2B ZFAND5 ZFAND6 ZFP36 ZFPM2 ZFX ZFYVE19 ZMIZ1 ZNF322 ZNF511 ZNF79 ZNF839 ZRSR2 ZSCAN16

Column: 1471-2164-12-448-S2.XLS-2270LD-Unnamed_1
Caption: The uniquely mapped reads (8,508,418-10,**2**)  Additional file 2Table S1. Gene expression levels and coverage of transcripts identified in each sample  Click here for file
Genes (2185): A2M ABAT ABCB1 ABCB7 ABCC1 ABCC9 ABCG2 ABHD16A ABHD2 ABHD4 ABLIM1 ABRA ACACA ACADL ACADM ACADS ACADSB ACAN ACBD3 ACE ACE2 ACKR1 ACLY ACO2 ACOT8 ACOX1 ACRBP ACSL1 ACSL3 ACSL4 ACSL5 ACSS2 ACTA2 ACTB ACTC1 ACTR1A ACTR2 ACTR3 ACVR1 ACVR1B ACVR2B ACYP1 ADA2 ADAM10 ADAM17 ADAMTS20 ADAP1 ADAP2 ADD3 ADIG ADIPOQ ADIPOR1 ADIPOR2 ADM5 ADORA2A ADRA2B ADRA2C ADRB1 ADSL ADSS1 ADSS2 AEBP1 AFG2A AFG2B AGA AGK AGL AGPAT1 AGPAT2 AGPAT4 AGPAT5 AHCY AHR AIG1 AIMP1 AK5 AKAP10 AKAP13 AKAP3 AKR1C1 AKR1C8 AKT1 ALAS1 ALCAM ALDH18A1 ALDH2 ALG2 ALG5 ALPL AMDHD1 AMH AMHR2 AMPD1 ANAPC10 ANAPC13 ANAPC16 ANGPT1 ANGPT2 ANGPTL1 ANGPTL2 ANGPTL7 ANK3 ANKRD22 ANKZF1 ANO6 ANP32B ANP32E ANPEP ANXA1 ANXA4 ANXA7 AP3B1 AP3D1 APEH APEX1 APH1A APLP2 APOA5 APOD APOE APOL3 APP APPL1 APTX AQP3 AQP7 AR ARAF ARF1 ARF4 ARG2 ARGLU1 ARHGAP30 ARHGEF2 ARID1B ARID4A ARL3 ARL6IP4 ARMC1 ARNT ARPC1A ARPC1B ARPC2 ARPC3 ARPC4 ARPC5 ARPP19 ARRB2 ART3 ART5 ASB6 ASIP ASNS ASPA ASS1 ATAD1 ATF4 ATF6B ATG12 ATG2A ATG2B ATG4B ATG4C ATG5 ATG7 ATG9A ATIC ATM ATOX1 ATP1A1 ATP1A2 ATP1B1 ATP1B4 ATP2A2 ATP2B1 ATP2B4 ATP4A ATP5F1A ATP5F1B ATP5IF1 ATP5MC2 ATP5ME ATP5MF ATP5PB ATP6V1A ATP6V1C1 ATP6V1D ATP6V1E1 ATP6V1G1 ATP6V1G2 ATP6V1H ATP7A ATP7B ATP8B1 ATP8B4 ATRN ATRX ATXN10 ATXN2 ATXN3 AUH AURKA AVP AXL AZIN1 B2M B3GALNT1 B3GNT5 B4GALT4 B4GALT7 BAALC BAG3 BAG6 BAK1 BAX BCAS2 BCCIP BCKDHA BCL10 BCL2 BCL2L1 BCO1 BDH1 BDKRB2 BDNF BECN1 BGLAP BGN BHMT BID BIN1 BIN3 BIRC5 BLM BLNK BLOC1S3 BMAL1 BMP1 BMP2 BMP4 BMP6 BMPR1A BMPR1B BMPR2 BNIP3L BPI BRCA1 BRD2 BRMS1L BSCL2 BTBD9 BTC BTG2 BTRC BUB3 BZW1 C10orf88 C12orf43 C1QA C1QB C1QTNF1 C1QTNF3 C1QTNF6 C1QTNF7 C1R C1S C22orf23 C3 C4A C4BPA C5 C7 CA1 CA11 CA2 CA3 CACNA2D1 CACNG1 CALCRL CALM1 CALR CALU CAMK1 CAMK2D CAMK2G CAMKK2 CAPN1 CAPN2 CAPN3 CAPN7 CAPZA2 CAPZB CARM1 CASP10 CASP3 CASP8 CASQ2 CAST CAT CAV1 CAV3 CBY1 CCAR2 CCDC6 CCDC93 CCL1 CCL2 CCN1 CCN2 CCNB1 CCNB2 CCNC CCND3 CCNG1 CCNH CCPG1 CCR1 CCR2 CCR5 CCS CCT2 CCT7 CD163 CD164 CD1D CD209 CD302 CD34 CD36 CD3G CD40 CD40LG CD47 CD55 CD58 CD59 CD72 CD80 CD81 CD82 CD9 CDC25B CDC42 CDC42BPB CDC42SE1 CDC45 CDC50A CDCA3 CDH1 CDH11 CDH13 CDH5 CDK2AP1 CDK4 CDK5 CDK5R1 CDK5RAP1 CDK5RAP2 CDK9 CDKN1A CDKN1B CDKN3 CDYL CEBPA CEBPB CERS6 CES1 CETN3 CFDP1 CFL2 CHCHD1 CHCHD3 CHD3 CHD7 CHEK2 CHFR CHKB CHMP4C CHORDC1 CHRM2 CHSY1 CHUK CIAO2A CIB1 CIDEA CIDEC CILP CKM CKMT2 CLCN3 CLDN1 CLDN12 CLDN19 CLDN22 CLDN7 CLDN9 CLIC1 CLIC5 CLK1 CLK2 CLK3 CLN3 CLTC CLU CMKLR1 CMKLR2 CNN1 CNOT7 CNPY3 CNTN4 COASY COL1A1 COL4A2 COL5A1 COL5A2 COL5A3 COL6A1 COL6A2 COL6A3 COL8A1 COMMD4 COMT COMTD1 COPB1 COPB2 COPS2 COPS4 COPS5 COPS6 COPS7A COPZ1 COQ10A COQ3 COQ6 CORO1C COX17 COX6A1 COX6B1 COX6C COX7A2 COX7C COXFA4 COXFA4L2 CP CPE CPEB1 CPEB2 CPNE1 CPNE3 CPSF6 CPT1A CPT1B CRABP1 CRABP2 CRAT CREB1 CREB3 CRHR2 CRISP3 CRK CRLS1 CS CSF3 CSNK2B CSPG4 CSRP2 CSRP3 CST3 CSTB CSTF1 CTNNB1 CTSB CTSD CTSH CTSK CTSZ CUTA CWF19L2 CX3CL1 CXCL10 CXCL12 CXCL16 CXCL2 CXCL9 CYB561 CYB5A CYBA CYBRD1 CYCS CYP1A1 CYP20A1 CYP26A1 CYP27A1 CYP27B1 CYP2R1 CYP39A1 CYP4V2 CYP51A1 CYP7B1 CYRIB CYSLTR2 CYTH2 DAB1 DAD1 DAP3 DAZAP2 DBF4 DBI DBT DCAF8 DCN DCSTAMP DCTN6 DDAH1 DDI2 DDO DDOST DDR1 DDRGK1 DDX20 DDX21 DDX24 DDX39B DDX55 DECR1 DEGS1 DEK DENND10 DENND2D DEPTOR DERL1 DES DESI2 DGAT1 DGAT2 DGCR2 DGKA DHRS4 DHRS7 DHX32 DIABLO DIAPH2 DICER1 DIS3L2 DKC1 DKK3 DLAT DLD DLGAP4 DLK1 DLST DMD DMP1 DNAH8 DNAJA4 DNAJB11 DNAJC14 DNAJC19 DNAJC3 DNAJC6 DNASE1 DNASE1L1 DNMT1 DNMT3A DNPEP DOCK8 DOK1 DOK2 DOP1A DPF3 DPM1 DPYD DRAM1 DRG1 DST DSTN DTNBP1 DTWD1 DUOX1 DUOX2 DXO DYNC1H1 DYNLL1 DYNLRB1 DYNLT1 EAPP ECD ECE1 ECH1 ECHS1 ECI2 EDC3 EDN1 EDNRA EDNRB EEF1G EFHC1 EFNA1 EFNA4 EFNB2 EGF EGFL8 EGFR EGLN1 EGR1 EGR2 EGR3 EHHADH EHMT2 EIF2AK2 EIF2B1 EIF2B5 EIF3E EIF4A1 EIF4A2 EIF4A3 EIF4E2 EIF4G1 ELAVL1 ELL3 ELOVL1 ELP6 EMC3 EMC9 EMP1 ENG ENHO ENO3 ENPEP ENPP1 ENPP2 ENTPD1 ENTPD4 EPAS1 EPHA3 EPHA4 EPHB3 EPRS1 ERCC1 ERCC2 ERG ERGIC3 ERH ERLIN1 ERLIN2 ERO1A ERP29 ERP44 ESR1 ESRRA ETFA ETFB ETS1 EXOSC3 EZR F11R F2R F5 F8 FAAH FABP3 FABP4 FABP5 FABP7 FADS3 FAM177A1 FAS FASN FASTK FASTKD4 FAT1 FBN1 FBN2 FBP2 FBXL4 FBXO21 FBXO32 FBXO40 FBXO7 FBXO9 FBXW2 FBXW4 FCER1G FCGR2B FCGRT FCRLA FDFT1 FDPS FDX1 FECH FGF1 FGF21 FGF7 FGFR1 FH FHL3 FITM1 FITM2 FKBP4 FKBP7 FLAD1 FLNB FLT1 FLT3LG FLVCR1 FLVCR2 FMR1 FN1 FOLH1 FOLR2 FOS FOXN3 FOXO1 FOXO3 FOXO4 FOXP2 FOXP3 FPGT FRRS1 FSCN1 FTO FTSJ1 FUT1 FUT2 FUT8 FXYD2 FXYD3 FZD2 FZR1 G3BP1 GABARAP GABARAPL1 GADD45A GADD45G GAL3ST1 GAL3ST2 GALK2 GALM GALNS GALNT15 GALNT7 GALP GANAB GAPDH GARNL3 GATA2 GATM GBA1 GBF1 GBP1 GBP2 GBP4 GC GCOM1 GDF11 GDF9 GDI2 GDNF GEM GFAP GFPT1 GFUS GGT5 GGTA1 GHITM GHR GIT2 GJA1 GJD3 GK GLIS2 GLO1 GLRB GLRX GLS GLT8D1 GLTP GLUD1 GLUL GMPR GNA11 GNAI1 GNAI3 GNAQ GNAS GNE GNG12 GNPAT GON4L GOT1 GOT2 GPANK1 GPAT4 GPCPD1 GPD1 GPHN GPI GPR4 GPRC5B GPSM3 GPX2 GPX3 GPX4 GRB2 GRHPR GRIFIN GRK3 GRK7 GRN GSTT1 GTF2B GUCY1A1 GUCY1B1 GUCY2C GYS1 GZMA H2AZ1 HACD2 HACD3 HACE1 HACL1 HAS1 HAS3 HAUS1 HBEGF HCAR1 HCRT HDLBP HELLS HEXA HEXB HEY1 HIF1A HIGD2A HILPDA HK2 HMBOX1 HMBS HMG20A HMGA1 HMGB1 HMOX1 HNF1A HNRNPA1 HNRNPF HOGA1 HPCAL1 HPGD HPS1 HPS3 HPS5 HPS6 HPSE HR HRH4 HS2ST1 HSBP1 HSD11B1 HSD17B12 HSD17B4 HSD17B7 HSD17B8 HSDL2 HSP90AA1 HSP90B1 HSPA1A HSPA1L HSPA5 HSPD1 HSPE1 HSPH1 HTR1B HTR1D HTR2B HTRA3 HUS1 HYAL1 HYAL2 ID2 ID4 IDH1 IDH2 IDH3A IDH3B IFI16 IFIH1 IFNAR1 IFNAR2 IFNGR1 IFRD1 IFRD2 IGBP1 IGF1 IGF1R IGF2 IGF2R IGFALS IGFBP3 IGFBP4 IGFBP5 IGFBP6 IGSF8 IKBKB IKBKG IL10 IL12RB2 IL13RA1 IL15 IL2RG IL4R IL6R IL6ST IMPA1 INHBA INHBB INPP4A INPP5F INPP5K INPPL1 INSIG1 INSIG2 INSR IPO5 IQGAP1 IRAK4 IREB2 IRF1 IRF6 IRF7 IRF8 IRS1 ISG15 ITGA5 ITGAM ITGAV ITGB1 ITGB1BP2 ITGB2 ITGB3 ITGB5 ITGB6 ITGB8 ITIH3 ITM2A ITM2B ITM2C ITPK1 IVD IVNS1ABP JAK1 JTB JUP KAT6B KAT7 KCNA5 KCNAB1 KCNAB2 KCNB1 KCNE1 KCNE3 KCNJ11 KCNJ2 KCNJ3 KCNJ8 KCNMA1 KCNMB3 KCNMB4 KCNN3 KCNS3 KCTD20 KDM1A KDM2A KDM4A KDM5A KDM5C KDR KHDRBS3 KHNYN KIAA1671 KIF5B KIFC1 KIT KITLG KLF11 KLF13 KLF15 KLF16 KLF2 KLF3 KLF4 KLF5 KLF6 KLF8 KLF9 KLHDC2 KLHDC3 KLRK1 KMO KPNA1 KPNA2 KPNA4 KPNA5 KPNA6 KRT18 KRTCAP2 KYAT3 L2HGDH LAMB1 LAMP1 LAMP2 LATS2 LCAT LCLAT1 LCORL LCP1 LDHA LDHB LDHC LDLR LDLRAP1 LEF1 LEP LEPR LEPROT LGALS1 LGALS12 LGALS4 LGALS8 LGALS9 LGMN LHB LIFR LIMK2 LIN52 LIPA LIPC LIPE LMNA LMO1 LMO4 LNPEP LPCAT1 LPCAT4 LPIN1 LPIN2 LPIN3 LPL LRP10 LRRC1 LRRC39 LRRIQ3 LRRK2 LSG1 LTA4H LY6G5B LY9 LYSMD2 LYST LYZ LZTFL1 M6PR MACO1 MACROH2A2 MAGED1 MAGEL2 MAGI3 MAL2 MALT1 MAN1A1 MAN2B2 MANF MAOB MAP1LC3B MAP2K1 MAP3K1 MAP3K4 MAP3K7 MAPDA MAPK12 MAPK14 MAPK8 MAPK9 MAPKAPK3 MAPKAPK5 MAPRE1 MARCHF5 MARCHF6 MARCHF7 MARCHF8 MASP1 MASP2 MAT2B MATN2 MAVS MB MBP MCEE MCL1 MCM4 MDFI MDFIC MDGA1 MDH1 MDH2 MDK MDM2 ME1 MEA1 MED20 MED27 MEF2A MEF2C MEOX2 MEST MET METTL6 METTL8 MFAP1 MFGE8 MFSD6 MGAT2 MGLL MGMT MGRN1 MGST3 MIA2 MICAL3 MICOS13 MIOS MIPEP MITF MKI67 MKNK1 MLH1 MLXIPL MLYCD MMAB MMD MMP14 MMP2 MMP9 MMS19 MMUT MNAT1 MOB4 MOCS1 MORF4L1 MOSPD1 MOSPD2 MOSPD3 MPC2 MPZL1 MRC1 MRM2 MRPL18 MRPL2 MRPL24 MRPL52 MRPS10 MRPS18A MRPS26 MRPS28 MRPS31 MSH2 MSH5 MSMB MSMO1 MSN MSRB1 MSTN MSX1 MTDH MTERF3 MTHFD1 MTOR MTR MTRES1 MUC13 MX1 MX2 MXI1 MYBL2 MYBPH MYC MYCBP2 MYD88 MYF6 MYH1 MYH2 MYH4 MYH7 MYL1 MYL11 MYL6 MYL6B MYL9 MYLK MYO18A MYO1E MYO5A MYO6 MYO7A MYOC MYOCD MYOD1 MYOT MYOZ1 MYRIP N4BP2L1 NABP1 NABP2 NACA NAGA NAMPT NANOG NANS NAT9 NAXE NBN NCALD NCAPH2 NCBP2 NCF1 NCF2 NCK1 NCK2 NCOA1 NCOA2 NCOA3 NCOR1 NCSTN NDUFA6 NDUFA8 NDUFB8 NDUFB9 NDUFS2 NEDD9 NEGR1 NEIL1 NEIL3 NELFE NEMF NEU1 NFATC1 NFKB1 NFKBIA NFYB NHEJ1 NHERF1 NHERF2 NIP7 NIT1 NLN NLRC5 NME1 NME2 NME4 NNMT NOC3L NOD1 NOP58 NOS2 NOTCH4 NPC1 NPR2 NPY1R NQO1 NR1D1 NR2F2 NR3C1 NR3C2 NR4A1 NR4A2 NR6A1 NRAP NRAS NREP NRP1 NSDHL NSMCE4A NTF3 NTRK3 NUBPL NUDCD1 NUDT14 NUDT18 NUDT2 NUP43 OAS2 OAT OAZ1 OAZ2 OAZ3 OCA2 OCLN ODF2 OGFOD2 OGT OLA1 OPRD1 OPRL1 OPTN ORMDL1 OSR2 OXCT1 OXNAD1 OXSR1 OXTR P2RX7 P2RY1 P2RY2 P4HA1 PABPC1 PAFAH1B1 PALM PALM2AKAP2 PALMD PALS1 PAN3 PAPPA PAQR7 PAQR8 PARK7 PARP6 PAX7 PBK PC PCBD1 PCBP2 PCCB PCDH11X PCDH17 PCDH7 PCDHGC3 PCIF1 PCK2 PCMT1 PCNA PCOLCE2 PCSK1 PDCD10 PDCD7 PDE3A PDE4A PDE4B PDGFRB PDHA1 PDK1 PDK3 PDK4 PDLIM1 PDLIM3 PDSS2 PDZK1 PEA15 PEAK1 PEBP4 PECAM1 PECR PEDS1 PEG10 PEG3 PEMT PES1 PEX3 PFDN6 PFKFB1 PFKM PGAM2 PGD PGF PGK1 PGLYRP1 PGLYRP2 PGM1 PGRMC1 PGRMC2 PHEX PHF1 PHF20 PHF6 PHKG2 PHLDA2 PHYH PHYHD1 PICK1 PIGC PIGK PIGT PIGU PIK3AP1 PIK3C3 PIK3CG PIK3IP1 PIK3R5 PIK3R6 PIP4K2A PIP4P1 PISD PITPNB PITPNC1 PKD2 PKIA PKM PKMYT1 PLA1A PLA2G7 PLAC9 PLAGL1 PLAT PLAU PLCD4 PLEKHA1 PLEKHO1 PLIN1 PLIN2 PLIN3 PLIN5 PLK1 PLK2 PLK3 PLN PLOD2 PLP1 PLSCR1 PLTP PMAIP1 PMEPA1 PMF1 PMM1 PMP2 PMVK PNISR PNMT PNN PNPLA2 POFUT1 POLH POLR1C POLR1E POLR2B POLR3D POLR3GL POLR3H PON2 PON3 POPDC1 POPDC2 POPDC3 POR POSTN POT1 POU2F1 PPARA PPARD PPARG PPARGC1B PPOX PPP1CB PPP1R12A PPP1R14A PPP1R14B PPP1R3C PPP2CB PPP2R1A PPP2R1B PPP2R2A PPP2R5A PPP3CA PPP3CB PPP6C PPP6R2 PPRC1 PPT2 PRDX4 PRDX6 PRELID3B PREP PRKAA1 PRKAA2 PRKACA PRKACB PRKAG1 PRKAG3 PRKAR1A PRKAR2A PRKCA PRKCI PRKCZ PRKG1 PRMT2 PRMT5 PRMT6 PRNP PROCR PROP1 PROX1 PRPF19 PRPF39 PRPF40A PRR5 PRRT2 PSAP PSEN2 PSMA4 PSMA6 PSMB10 PSMB3 PSMB4 PSMB6 PSMB8 PSMB9 PSMC1 PSMC5 PSMC6 PSMD1 PSMD14 PSMD4 PSMD5 PSME1 PSME2 PSME3 PSORS1C2 PTBP1 PTBP3 PTCRA PTEN PTGDS PTGER3 PTGES PTGES2 PTGFR PTGFRN PTGIS PTGR1 PTGS1 PTGS2 PTH1R PTK2 PTMA PTPN1 PTPN11 PTPN2 PTPN3 PTPRA PTPRC PUS1 PXMP4 PYGL PYGM PYGO2 QDPR QKI RAB13 RAB14 RAB1B RAB27A RAB28 RAB2A RAB32 RAB34 RAB3A RAB5A RAB5C RABGAP1 RABGGTA RACK1 RAD18 RAD51 RAD51AP1 RAD52 RAD54L RAE1 RAI14 RALY RAMP1 RAMP2 RAN RANBP1 RAP2A RARA RASGEF1B RASSF2 RBFA RBL1 RBM18 RBM19 RBM26 RBM34 RBM38 RBM39 RBM4B RBMX RCBTB2 RCN2 RCSD1 RDH10 RDX REEP4 RELA REPS1 RERG RFC3 RFTN1 RFTN2 RGL2 RGN RGP1 RGS1 RGS4 RGS5 RHCG RHOB RHOF RHOG RHOJ RHOT2 RHOV RIGI RIMS1 RING1 RIT1 RNASE6 RNASEL RND3 RNF10 RNF185 RNF31 RNF4 RNF5 ROCK1 ROCK2 ROMO1 RPGR RPIA RPL12 RPL14 RPL22 RPL26L1 RPL27 RPL29 RPL30 RPL32 RPL35 RPL36AL RPL5 RPL6 RPL7 RPL8 RPLP1 RPN2 RPP30 RPS10 RPS12 RPS15 RPS18 RPS20 RPS21 RPS24 RPS26 RPS29 RPS3 RPS3A RPS4X RPS6KB1 RPUSD3 RSF1 RSRC2 RTL1 RUNX1T1 RUNX2 RUSC1 RWDD1 RWDD2A RXRA RXRB RXRG RYR1 RYR2 RYR3 S100A11 S100A14 S100A16 S100A6 S100A8 SAMHD1 SAMSN1 SAR1A SAR1B SARAF SAT2 SAV1 SCAMP1 SCAP SCARB1 SCD SCD5 SCFD1 SCLY SCP2 SCYL3 SDC2 SDC4 SDCBP SDHA SDHD SDS SEC14L2 SEC22B SEC24C SEC61A1 SEC62 SECISBP2L SELE SELENOF SELENOH SELENOK SELENOM SELENON SELENOO SELENOP SELENOS SELENOT SELL SELP SELPLG SEMA6D SEPHS2 SERPINB1 SERPINB8 SERPINB9 SERPINE1 SERPINE2 SERPINF1 SERPING1 SERPINH1 SETD5 SETDB1 SF3A1 SF3B1 SF3B4 SFMBT1 SFRP4 SFXN3 SGCA SGCB SGCD SGCG SGMS1 SH2D3C SHE SHOC2 SIGLEC1 SIM1 SIRPA SIRT1 SIRT2 SIRT4 SIRT5 SIRT6 SIRT7 SIT1 SKIC2 SKIC8 SKP2 SLA2 SLC10A1 SLC10A7 SLC11A2 SLC12A4 SLC15A2 SLC16A1 SLC16A3 SLC16A7 SLC18A1 SLC19A1 SLC1A1 SLC1A4 SLC22A3 SLC22A4 SLC23A2 SLC25A1 SLC25A19 SLC25A24 SLC25A25 SLC25A3 SLC25A32 SLC25A6 SLC26A11 SLC26A3 SLC26A6 SLC27A1 SLC29A1 SLC2A1 SLC2A11 SLC2A2 SLC2A3 SLC2A4 SLC2A8 SLC30A1 SLC30A3 SLC30A4 SLC30A5 SLC30A6 SLC30A7 SLC30A8 SLC30A9 SLC33A2 SLC35A3 SLC35B3 SLC35D1 SLC35G1 SLC35H1 SLC38A4 SLC39A1 SLC39A14 SLC39A7 SLC3A1 SLC3A2 SLC45A2 SLC4A2 SLC5A1 SLC5A10 SLC5A3 SLC5A4 SLC6A8 SLC7A1 SLC7A2 SLC8A1 SLC9A1 SLC9A2 SLC9A5 SLIRP SLN SLPI SMAD1 SMAD2 SMAD3 SMAD4 SMAP2 SMARCA1 SMARCA5 SMARCB1 SMN1 SMNDC1 SMOX SMPD4 SMPX SMTN SMYD1 SMYD2 SMYD3 SNAI2 SNAPC3 SNCA SNCAIP SNRPA1 SNRPC SNRPF SNU13 SNUPN SNX1 SNX14 SNX16 SNX6 SOCS1 SOCS2 SOCS5 SOCS6 SOD2 SON SORBS2 SORD SORT1 SOX10 SOX18 SOX9 SP1 SPACA1 SPAG1 SPAG5 SPARC SPARCL1 SPAST SPATA18 SPATA20 SPATA24 SPATA2L SPATA4 SPATA6 SPATA7 SPATA9 SPATS2L SPCS1 SPDYA SPEF1 SPEF2 SPIN1 SPOCK2 SPP1 SPTLC2 SQLE SREBF1 SREBF2 SRM SRPK1 SRPK3 SRSF1 SRSF11 SRSF2 SRSF4 SRSF5 SRSF9 SSB SSR1 SSTR1 ST3GAL1 ST3GAL3 ST6GALNAC2 ST8SIA4 STAM2 STARD3 STARD4 STAT1 STAT2 STAT3 STAT5A STAT5B STAT6 STC1 STEAP1 STEAP4 STIM1 STIMATE STING1 STK16 STK17B STK26 STMN2 STS SUCLA2 SUCLG1 SUCLG2 SULF2 SULT1A1 SULT4A1 SUMO1 SUMO2 SUSD6 SUV39H2 SUZ12 SYK SYN1 SYNCRIP TAB1 TADA3 TAF11 TAF1B TAF4B TANGO2 TANK TAP1 TAP2 TBC1D7 TBK1 TBXT TCF7L2 TCN2 TCTN1 TDRP TEAD4 TEC TEK TESK1 TEX10 TFAM TFB1M TFIP11 TFRC TGFB1 TGFB2 TGFB3 TGFBR3 TGS1 THBD THBS1 THOP1 THRA THY1 TIAL1 TIGD4 TIMM23 TIMP1 TIMP2 TIMP3 TIMP4 TINF2 TJP2 TKT TLDC2 TLN1 TLR1 TLR3 TLR6 TLR9 TMBIM6 TMCO1 TMED3 TMEFF2 TMEM106C TMEM38B TMEM50B TMEM59 TMOD1 TMOD3 TMSB10 TMSB4X TNC TNFAIP6 TNFRSF11B TNFRSF12A TNFRSF1A TNFRSF1B TNFSF10 TNFSF12 TNFSF13B TNIK TNIP1 TNNC2 TNNI1 TNNI2 TNNI3 TNNT1 TNXB TOB1 TOMM20 TOR1A TOR3A TP53 TPD52 TPI1 TPM1 TPM2 TPM3 TPPP TPRKB TPT1 TRA2A TRA2B TRAF6 TRAM1 TRAPPC9 TRARG1 TRDMT1 TRHR TRIM21 TRIM38 TRIM63 TRIP13 TRMT10B TRMT6 TRPC1 TRPC3 TRPC4 TRPC4AP TRPC6 TRPM3 TRPM7 TRUB2 TSC1 TSC2 TSHR TSPAN6 TSR2 TSTD1 TTC14 TTC5 TTL TTN TUBA1A TUBA4A TUBB2A TUFT1 TXN TXNIP TXNL4A TXNRD1 TXNRD2 TYK2 TYROBP TYSND1 TYW3 UBA1 UBC UBE2I UBE2J1 UBE2L3 UBE2Q1 UBE2V1 UBOX5 UCHL1 UCHL3 UCHL5 UCP3 UFC1 UFD1 UGP2 UIMC1 ULBP1 UNC45A UNC45B UNC5B UQCC1 UQCR10 UQCRB UROS USF1 USP18 USP30 USP7 USP8 UTS2 VAPB VARS1 VCAM1 VCL VCP VDAC1 VDAC2 VDR VEGFA VGLL3 VIPR1 VLDLR VPS26B VPS28 VPS33A VPS52 VPS72 VSIG4 VWA7 VWF WAPL WBP11 WDR45B WDR5 WDTC1 WEE2 WFDC3 WIPI1 WIPI2 WNK1 WNT4 WTAP WWP1 XIAP XIRP1 XIRP2 XPNPEP1 XPO1 XPO7 XRCC6 YIPF3 YIPF5 YWHAB ZBP1 ZBTB12 ZBTB38 ZC3H14 ZC3HAV1 ZCCHC8 ZFAND2B ZFAND5 ZFAND6 ZFP36 ZFPM2 ZFX ZFYVE19 ZMIZ1 ZNF322 ZNF79 ZNF839 ZPBP ZRSR2 ZSCAN16
